Paper: PMC8818907
Gene lists read by software from the paper's tables and supplementary files (Rummagene). Names were converted to human gene symbols, whatever the organism studied; row order is not kept.

Column: mmc2.docx-0-Gene
Caption: Supplementary Table S1
Genes (20): ATF2, BST2, CCR1, CD276, CD63, CDKN1A, ELK1, FUT5, FUT7, GTF3C1, HMGB1, IL6ST, LAMP1, MASP2, MEFV, PLAUR, PSEN1, SPACA3, STAT3, TNFRSF12A
